Paper: PMC9656402
Source: Rummagene, which extracts columns of genes from supplementary tables. Genes are given as human symbols even where the study used another organism, and not in the table's order.

Column: ijms-23-13129.nxml--Genetic_Alteration
Genes (9): ALK BRAF EGFR ERBB2 KIT MET PIK3CA RET ROS1
